Paper: PMC6690029
Gene lists read by software from the paper's tables and supplementary files (Rummagene). Names were converted to human gene symbols, whatever the organism studied; row order is not kept.

Column: pnas.1901314116.sd01.csv--gene_name
Genes (595): EPHA4, FSBP, PTMS, FCER1G, ZNF703, FCRL3, UNC13B, AMPH, MYO15B, RGL1, RFLNA, TEDC2, TST, SLA, SETBP1, FADS1, PARD3, H1-5, MLC1, SIGLEC14, MS4A6E, SERPINA9, HTR3A, CD300A, MAD2L1, CCNE1, RAB13, H1-1, CTNNAL1, NDFIP2, NACC2, ANLN, RFLNB, L1CAM, BCAR1, PHLDA3, MICAL3, FEN1, APOBEC3H, SESN3, BUB1B, DMC1, SEMA4A, DCAF12, NEK2, BCAN, FBXO43, TXNIP, GUCY2C, ANXA1, C19orf38, SCD, SPN, CD70, FADS2, IQGAP3, PBK, CCL3L1, AMIGO2, TXN, SCARF1, RAB38, IPCEF1, CFAP58, LYZ, CYP1A1, ITPKA, POLE2, CD28, KIFC1, AUNIP, CCL4L2, EGR1, CXCL13, RUNX2, TROAP, ADAM9, ADAM12, GSTP1, FFAR1, CDK1, RIOX1, NUSAP1, SEMA3B, PTGER4, CDHR5, PSAT1, H2AC13, UBE2T, ADAM28, NID1, LGALS1, SYT1, APOBEC3B, SOX5, ACSM4, ACRV1, KIF20A, BIRC5, ASPM, PCGF2, CDCA7, F12, KIF2C, SLC25A23, MGLL, IFIT3, NQO1, F13A1, OTOF, GTSE1, PTGDS, SCEL, BUB1, GIMAP6, FOXM1, DNTT, MPP1, EHD3, CD1D, TRIM46, TUBG1, AURKA, ISG15, TNFRSF1A, BATF3, NIBAN2, GPA33, MATN1, H2BC13, KIF14, CCL4L1, ST3GAL4, NUDT4B, TIMP3, MS4A4A, GNA15, ACOT7, H2BC14, MTFR2, LRRC20, DLGAP5, IFNA2, POTEG, CXCR4, TXNDC5, CLSPN, CENPS-CORT, LRRC63, H2AC4, DBNDD1, IRS2, SLC38A11, KCNH8, ITM2A, EDA2R, VANGL1, PAQR4, APOD, PIMREG, CCR2, ADAMDEC1, PDCD1LG2, EML6, PLK4, FDCSP, CENPE, TOP2A, RUMY4, FOXA3, GPR15, CDC25A, SAMD7, EMX1, CHPF, FANCI, CYSLTR2, DEPDC1B, H4C13, ARHGAP11A, KLHL6, MT1G, TRIP13, CYP19A1, ZNF334, NRCAM, TMEM37, TEAD4, CLIC3, RTN4R, CDC45, AGAP3, NDC80, PLA2G4A, CCL3L3, RUFY4, CMTM1, MKI67, TMEM86A, BLVRA, MSC, CDKN2C, S100A4, CYRIA, RBPMS2, IQCN, GGH, LCN6, SRGAP2C, FOXO6, MCM2, PCNA, CAV1, RGS1, ZNF367, ZNF467, MGST2, EMID1, RIBC2, SRXN1, CDC6, PROSER2, HMMR, LAMP5, DAPK1, DHFR, CHRNA6, TSC22D3, DUSP6, UHRF1, EDARADD, C4orf46, LIMA1, CDCA2, TNFSF11, NPDC1, IFITM3, CCNA2, KLF4, TBXT, CCDC74B, NEFH, PARPBP, DSCC1, GOLGA6L9, CYP2J2, RELL1, IFI6, HHEX, MELK, GAS2L1, CXCR3, KHK, PPP1R15A, PSRC1, GMNN, SPC25, ARPP21, ALDH3B2, ESCO2, ARHGAP23, CKS2, LEF1, ABCD2, CKS1B, IER3, BMAL2, CDCA5, CEP55, HMGB3, CCNB2, KIF18B, CD226, TNFSF18, LARGE2, CCR5, NCAPG2, CDT1, BACH2, QPRT, SHCBP1, SPARC, LAMP3, WHRN, NFATC4, STUM, KDM4D, IFIT1, CD27, GPRASP1, GSTT2B, NPM2, CDK2AP1, PDE6G, FNBP1L, HDGFL3, ESPL1, RHOB, LAG3, PRRT1, CCL3, PDE2A, NR4A2, LIN7A, CENPU, CENPF, S100A8, IL1B, CXCR5, CCDC34, TIMP1, GPR171, TNFSF14, SOCS3, SIGLEC5, TAFA5, AREG, SLC25A10, GPR3, SIK1, E2F7, LAIR1, ZWINT, H4C3, TNFRSF17, HHIPL2, CD38, FAM81A, VAV3, FOSB, CKAP2L, COBLL1, RAD51, REP15, ANKMY2, PTP4A3, TTK, PXN, KPNA2, TICRR, CHAF1A, NT5DC2, CD1A, HMHB1, CUEDC1, DDN, TUBB2B, KIF11, ASF1B, CD69, RHOV, SDSL, CRACDL, DTL, DNAI3, PTGES3L-AARSD1, CCR7, H3C14, CT45A2, ALPL, NUAK2, MT2A, CTLA4, HEY1, IL6, QDPR, P2RY12, CELF6, CDC25C, ISY1-RAB43, AIF1L, POC1A, H2AC14, TP53TG5, OIP5, KLHDC9, ZNF697, STEAP3, PACSIN3, HESX1, INSR, TAMALIN, PVR, ECT2, HLA-DQA1, STING1, UBE2C, FAH, BHLHA15, FBLN2, TPX2, CDCA8, PCDHGA7, PLAAT2, ANG, CH25H, PDGFB, FHL1, CCNB1, SSTR3, CHRNA1, LRRC32, THAP10, POTEM, TK1, KLF2, TCN2, STXBP5L, SHISAL2A, PXMP2, FCRL2, DEPDC1, CCNP, MDH1B, CYFIP1, NRGN, RAD54B, MT1E, FSCN1, NCAPH, FUT5, RUMY3, E2F1, NCAPG, GNB3, MCM10, PRC1, AIF1, TNFRSF8, PTPN13, RAD51AP1, TBKBP1, RRAGD, C2orf78, HMGN5, HMGB2, PIR, GPR19, MOXD1, ELOVL6, FCRL1, GNAI1, GINS2, CENPA, ITM2C, PCLAF, DGAT2L6, CDCA3, CHIA, EPDR1, PLCH2, JUN, IDO1, MEGF6, RILP, ENTPD2, CKMT1A, ACSM1, DUSP1, ADAMTS10, H2BC9, MACIR, E2F2, MCM4, EXO1, ERICH5, ZMYND15, DHCR24, GMPR, MARVELD1, S100A2, SMIM45, MND1, KNSTRN, NUF2, CAPN14, H3C8, RGS2, LIF, TMT1B, XKRX, RHPN1, CDC20, MCM6, PALM2AKAP2, PSMG1, RCBTB2, ACHE, CEMP1, NES, BCL6, CHEK1, NUTM1, ZNF311, MT1H, COL16A1, AURKB, CD300C, TMEM253, BRCA1, STIL, EME1, C12orf42, MELTF, CCNE2, ABCA2, H3C7, CYS1, SCN3A, ACTN1, C17orf107, NKX6-3, AHRR, LDLRAP1, SDK2, CCDC74A, S100A3, C16orf95, MYO7A, MYB, RECQL4, DYRK3, RACGAP1, ZEB2, KIF23, PKMYT1, RAD54L, H3C2, GPRIN3, PIK3IP1, CSPG4, HMSD, PLK1, HBEGF, JCHAIN, CABLES1, FZD1, MUC12, KCND2, H3C3, FJX1, PTTG1, H2AZ1, GFI1, IFITM10, SPR, NCR2, SKA3, KIF4A, HROB, F5, EDNRB, NBL1, KIF15, ORC1, GIMAP8, PLAU, CAMSAP2, DIAPH3, FOS, LHFPL1, MYLK2, EMILIN1, RRM2, STMN1, TCF19, TIMD4, POLQ, WDHD1, KRTAP16-1, ENTREP2, BLVRB, PROCR, HSD17B6, SALL2, GIMAP5, SPAG5, COL24A1, HELLS, KCNA2, CDKN3, NEIL3, CD1C, TYMS, H3C12, HJURP, EVA1B, CT45A3, CCL25, CIT, CCL4, SOAT2, PIF1, CENPW, E2F8

Column: pnas.1901314116.sd02.csv--gene_name
Genes (521): NME1, IL22, LUC7L2, GIPR, ENPP2, FLG, VWA1, FAAH2, KCTD15, C10orf105, FOS, CD83, C16orf86, PCP2, TMEM52, ACP5, TNFRSF4, FABP5, MLC1, ANKK1, C16orf54, SIX5, FES, KLF2, SH3BP4, CRYBB1, GPR151, LTC4S, PLEKHA7, TBC1D3H, TOMM40, ABCG1, SMPDL3B, LOC102724971, LHFPL1, FSBP, IL10, SH2D5, PYCR1, PLEKHH3, WWC2, CDKN2C, SLC2A5, SCML2, RHOV, CSRNP3, CAVIN1, GPR183, OR13A1, BYSL, LHFPL3, NLRP7, PCP4L1, E2F8, CH25H, SIT1, GAP43, ADRA2B, BFSP2, GAL, IPO4, ACY3, CASKIN1, VWA5A, CCL4, SLC8A3, SOX18, CCL3, HLA-DOB, CCN1, OCM, TNNT3, ANKMY2, TERT, GSTM2, POLR3G, ARC, PGBD3, CCL25, SEMA4A, UCHL1, MAMLD1, ABCD1, ZNF704, TNFSF4, NOP16, SERPINI1, THEM5, MS4A6E, PLEKHG7, ALOX5AP, APOBEC3B, MEST, ARMH1, CD72, AMT, CCR10, SRXN1, SLC1A1, GAR1, P2RY2, KLRG2, KCNC4, CA8, ANG, SPHK1, RAB3IL1, IL17D, MAP2K6, BCL2L10, GIMAP4, FAM167B, FZD2, LAG3, PLCH2, CTXN1, RAB19, CXCR3, RRP9, ISL2, RAP1GAP2, HPDL, SPR, KHDRBS3, LILRA4, KCNK5, RPP40, ACSF2, KLHL32, DDN, SLFN14, RRP12, PNOC, CYS1, COBLL1, H2AC16, RTL5, MKI67, PECR, SOX8, DNAJC5B, ALDH1A1, ABCD2, ANKRD13B, GATA3, ECE2, CFAP96, ADAMTS7, ZNF467, RUFY4, SCGB3A1, TNFRSF1A, GPSM1, CELA1, SYNGR1, SELPLG, KCNS3, SPNS2, NUDT11, HS3ST3A1, TINAG, PADI2, GLCCI1, SLC4A11, SPACA5, ILDR1, RNASE4, CD38, C17orf58, LRRC73, CD200R1, CEP170B, SLC7A5, NHLRC4, NPR1, ODC1, FCER1G, PACSIN3, RAB37, NEFH, SMIM24, FOLR2, FZD9, FNBP1L, FSTL4, TNFRSF12A, CFAP58, MT1M, IQSEC2, NOLC1, WFDC2, CCNA1, ITM2C, ZFP92, C1orf198, CXCL8, LSMEM2, ST6GALNAC2, GDF15, CLDN14, HLA-DRB4, COL8A2, BZW2, H3C2, KCNV2, SOAT2, SLC9A9, OR2A42, SCEL, CRHBP, HRNR, DCTPP1, GNB3, TET1, TNFSF18, PLAAT2, SOWAHD, FAM20C, LILRA2, ABCA7, DUSP8, BATF3, TMEM178A, TRPM2, TTLL1, AMBN, POLR1G, PRRT4, PKIB, LRRC31, CCDC86, PPIF, RNASE6, SLC6A3, ABCA1, CPNE5, CYSLTR2, CIT, MANEAL, TRIB2, IGLL5, KCNA2, HRH2, KNDC1, TNFRSF17, LGALS3BP, ATP2B4, HTR1F, RLN1, HCST, WDR38, SPON2, FBLN5, FA2H, SLC9C1, ITGAM, ALPL, VGF, ZNRF3, CCL4L2, H2BC14, HSPE1, CTSF, PNPLA7, C1R, WNT6, IFNB1, XK, ESPNL, MYO18B, NALF2, RAB3A, BHLHA15, CAMK2N1, TRIM46, BEX1, TSPAN32, RTN2, IL26, MTTP, CCR7, DUSP9, DYNLRB2, MGAT5B, RRS1, NRXN2, MYH15, SYT7, CCL22, TNFSF11, GALNT9, LYNX1, NOTUM, METTL24, GLIPR1L1, DKKL1, FAM222A, AMIGO1, HID1, FAM110D, NPW, TP53INP1, C11orf21, SLC16A9, VPREB3, ADA2, DTHD1, ATP1A3, LAMP5, KLHL13, POGLUT2, GPATCH4, BOK, PPP1R14C, PPFIA4, SLC38A4, PYCARD, KIF20A, ITGB3, HSPE1-MOB4, TRMT61A, TMEM54, SMAD1, MT1X, VNN2, CCL4L1, QPRT, CCR3, SPARC, PDE2A, PDGFB, PTPN13, WNT10A, KCNN3, SMKR1, DNMT3L, KAZN, DHRS9, LARGE2, GZMB, CAMP, BCAR1, MMRN1, GLDC, PES1, MT1H, UPK2, ADAMTS6, TNNC1, BEND3, ASPM, NEIL1, H3C8, ATAD3A, MZB1, WNT5B, KLRB1, JPH1, TCN2, PIK3R6, SPINK2, LTB, GCK, VAMP5, SLC24A3, LDLRAD3, CAMKV, PECAM1, C19orf38, FAM86B1, ANLN, FAM86B2, CHAD, CAMKK1, FKBP4, LDLRAD2, ALDH2, PLCB2, TMT1B, SNAI3, SRM, PTCRA, CYP27A1, TNFSF8, EEF2KMT, GALNT14, RIMBP3C, PDCD1LG2, P2RY14, SLC29A1, CYTH4, IL19, NPM3, TLCD1, CHODL, GLB1L2, ZNF853, GZMH, KIR2DL4, PCSK4, IFNG, KCNJ12, MTHFD1L, FJX1, SPIRE1, H3C7, EDARADD, HSD17B14, PLVAP, TXNIP, NRARP, FCRL5, MYL2, SCAMP5, COL9A3, IFRD2, GTSF1L, TIMD4, SHB, LGALS14, RCBTB2, MPP1, HAPLN4, P2RX7, SALL2, MID2, PUS7, KLHL3, RTL6, GPR152, SYT16, PLAAT4, CYRIA, ALDH3B2, TRNP1, LYAR, CCN2, BTN1A1, GDPD5, HESX1, KCNA6, COL11A2, AMPH, CLNK, CCR2, FNDC8, CCNB2, ASPNAT, ECEL1, DEPDC1, ENAM, ZNF474, RHOXF1, FOSL1, TLE6, CCL17, TMEM108, MRTO4, SCARF2, MT2A, B4GALNT3, DLGAP5, KLRF2, LGALS9B, ZNRF1, PNO1, EBNA1BP2, PI16, S100A2, BIN2, OVGP1, FCGR2C, CLIC5, CXCR4, HTR3A, FBXO16, B4GALT2, CCR1, JCHAIN, EFEMP2, SYNM, CD27, MEF2B, ADHFE1, S100A10, FOSB, STARD13, MT1G, LONRF3, NOL6, CMTM8, METTL1, PSRC1, HSD11B2, SCG5, GCGR, TCL1B, H2BC17, STK39, VPREB1, HMSD, DDX21, CAMK2N2, MAP3K21, CD28, COL24A1, DEPP1, MYC, GAL3ST4, VAV3, NCS1, DPF3, NCR3, TXNRD3, ADAM8, CD180, LGALS1, BHLHE41, MS4A15, MILR1, RSPH14
